Source: Rummagene, which extracts columns of genes from supplementary tables. Genes are given as human symbols even where the study used another organism, and not in the table's order.

Genes (5): SP1, SP2, SP3, SP4, SP5
Column: 41467_2024_46213_MOESM1_ESM.pdf-3-Unnamed_0

Genes (6): SP1, SP2, SP3, SP4, SP5, SP6
Column: 41467_2024_46213_MOESM1_ESM.pdf-5-Unnamed_0

Paper: PMC10948838
